Paper: PMC6894925
Source: Rummagene, which extracts columns of genes from supplementary tables. Genes are given as human symbols even where the study used another organism, and not in the table's order.

Column: elife-48718-fig2-data2.xlsx-DCC-Gene_symbol
Caption: the receptor-specific enrichment of mRNAs involved in different processes (Figure 2—figure supplement 1H,I and **Figure 2—source data 2**)  Spreadsheet containing RNA-sequencing analysis of DCC and Nrp1 bound mRNAs and GO analysis of high abundant (FPKM >100) detected mRNAs for DCC and Nrp1
Genes (129): UGCG ZFHX3 CARHSP1 TRA2A PMPCA KIAA1217 ARPC2 CTNNB1 EIF4E SRP14 THRAP3 NKTR EIF1B FSD2 PCNT DAAM1 ZFX KPTN CKB PSMC6 BANP AKAP12 TLK1 EPG5 COPS8 RSRC1 RPS13 C2orf15 NAV2 SASS6 BIRC6 ST3GAL5 CNEP1R1 ARID2 ALMS1 HELZ SACK1E NARS2 BRWD1 VCAN SOX11 HERC6 AUTS2 TCF7L2 SINHCAF PDE4D GOLIM4 PLEKHA4 NECTIN4 HNRNPH1 DHRS7 INO80D SOD1 CNN3 TIMM9 BNIP2 DDX55 HIPK1 COQ10B AGO2 TMSB4X COA8 TMEM126B BICRAL LIN54 MTERF4 MRPS15 SLC38A2 RPL27 GYG1 TXN ACTB URB1 LIMK1 RFC4 DTWD1 NUCB1 MCM9 RBM20 MGA MEIS3 UBE2T ZNF532 DRAM2 JARID2 FANCD2 HMGCS1 KCNQ2 C9orf85 PFAS NAA38 PTCD3 KIF21A MRPS6 ZNF780B SPTBN1 BMPR1B UQCC5 FNIP1 HS3ST5 PACRGL PDS5B PPM1K NDUFA3 HDAC9 RBFA HPRT1 SRSF2 G3BP1 MARCKS YWHAE DCUN1D4 IFT38 FOXN2 PTPRM HMG20B RBM26 TUG1 STK36 STX10 RREB1 OGT POLB ITPA MAP3K1 ZC3H4 ARGLU1 DIAPH3 LHFPL2

Column: elife-48718-fig2-data2.xlsx-Nrp1-Gene_symbol
Genes (315): CHMP6 SSR3 HSPB9 TMX4 TFDP2 MRS2 SLC30A4 PGPEP1 TIMP3 LYN GNG7 DR1 FAM234B TUBB6 C17orf58 DCX SLC39A9 AFG3L2 NF2 UBA52 ADAM19 GLTP RNASEH2C RAP2C RPP30 EXOSC6 CPT1A RFTN1 SIAE RAB3D PDXK H2AC6 MRPS16 PGAM5 PFKFB2 TTC39C ETV6 PRXL2C IQCK TMEM222 GSTCD TIPE1 GPR157 UBE2D4 GEMIN6 SLC29A4 PROCA1 TMT1A PIGV TYMS ZNF829 NUP43 MRM2 EAF1 ALDH6A1 ARRDC3 DBT SPC24 ZC3HAV1 CSNK1G1 CACUL1 TMEM81 ATRIP CSNK1A1 DDAH1 TMED8 ZNF132 TMEM107 GDAP2 SKA2 SNX27 GPX1 DPYSL5 TMEM120B NDUFB5 TXLNA RHOF RMND5A DUSP3 TNRC18 SRPRB ACTR1A PAFAH1B2 RNFT2 ZNF286A TMEM33 MCC JAM2 XRRA1 LCLAT1 COA7 DRC3 RAPGEF1 YRDC RABGAP1L TECR FAM117B SSBP2 PSMG3 NTPCR TXNL1 POLR3F SEMA5A PINK1 WDR55 CBX5 DHDDS PPP1CB JAK3 TMEM263 TMEM97 ING4 TMED4 SFT2D2 B4GALT1 KIAA0513 FEN1 SOAT1 DCP2 C14orf119 PAIP2B BPHL SAR1A CRIPT PPIL6 MXD4 NUDCD2 LNPK CYB5R3 WIPI1 CRKL SPAG9 SLC44A1 NARF DFFA AMER3 SGPL1 FZD4 CHP1 C6orf89 FMNL3 BAG4 EIF3M GTF2F1 SRP9 RNF168 NRIP3 COLGALT1 FGD1 RPS20 SRSF6 CFAP20DC MMACHC LYPLA2 MAP2K5 ANKRD40 PLTP MIMS1 GPI ELOVL6 ACOX1 PTGFRN SLC18A2 TMEM98 SSR1 SSU72 SLC35F1 MIA3 IFRD2 COX15 NCOA4 METTL3 POP7 DIRAS3 ENOSF1 FBXO17 THY1 ARSB TRIM69 MIER3 STON2 JOSD1 AGO1 NCS1 SLC30A7 TOX4 SLC25A45 MAPK1IP1L ATL3 NUDT3 TLE3 FBXL20 CALM1 RCAN3 MPV17L VSIG10 CNOT9 SDC4 PAQR7 IFT22 RBBP5 PIGT CTSB RAB33B ABLIM1 NUTF2 SNCA FOXP1 ZNF121 EFNA5 RBBP4 SFXN1 IMPDH2 RNF144B PDE7A PCNX2 ID3 MTHFD2 UQCC3 CCDC9B ARSG RPL38 UBE2G1 RPL15 GUCD1 DTD1 TRAPPC2 PIP4K2A BRD3 FUT1 FITM2 ATG12 MOB1A CD47 ASB1 SZRD1 TMEM9 TMEM192 FASTKD4 DCAF16 PIK3R1 SLC48A1 SENP2 ATP6V1C2 C1orf122 RNF152 APOBEC3C SLC39A11 CACFD1 ESRRG CBX1 SYNC ZNF880 APBB2 SEC22B BID INPP5F EIF2S1 HLCS C8orf33 TMTC3 TBC1D9B CDKL1 TMED1 VHL BIRC5 LBH DNAJC3 KPNA6 SOD2 PSMF1 RAB2B CRISPLD2 FOXRED2 S1PR2 USP22 TOR1AIP2 SORT1 EIF2S3 SLC35F2 CNP GPRC5A COX7B TRIM35 NUDT19 METTL2B SH3BGRL2 TBC1D24 LDAF1 PARVB EIF4EBP2 CDC42EP3 CASP2 PNMA8A TMEM41B ZNF2 TP73 RRP8 EPX CDCA5 LSM12 FKBP9 LCN15 PHACTR2 AGPAT4 ARPC4 CATSPER3 RPS15A TAGLN SLC35F6 SWSAP1 RASSF3 ENAH HAUS2 MRPS17
